Paper: PMC10034150
Gene lists read by software from the paper's tables and supplementary files (Rummagene). Names were converted to human gene symbols, whatever the organism studied; row order is not kept.

Column: mmc2.docx-0-Gene_Symbol
Genes (14): PLPP4, CCDC134, SOX13, ATG7, TJAP1, FAM120B, NOL10, FLI1, IFFO1, METTL15, GAPVD1, HIP1, TADA2A, MYO9B
